Gene lists read by software from the paper's tables and supplementary files (Rummagene). Names were converted to human gene symbols, whatever the organism studied; row order is not kept.

Genes (6): DIO3, CENPX, DIO2, UBA7, ACKR2, MAB21L3
Column: MEC-31-5285.nxml--Drought_modules
Caption: elements (CREs) located in proximal promoter regions of coexpressed genes in the Drought (Table **3a**)  DNA motifs and cis‐regulatory elements (CREs) of coexpressed genes assigned to Drought (D) (a) and Water (W) (b) modulesProportion of genes with CREs per module(a)D1D2D3D4D5D6D7D8D9

Paper: PMC9804473
